Source: Rummagene, which extracts columns of genes from supplementary tables. Genes are given as human symbols even where the study used another organism, and not in the table's order.

Genes (7): CXCL8 IL17A IL18 IL1R2 IL20RA IL22 IL22RA2
Column: 41598_2020_75340_MOESM1_ESM.docx-0-Feature_ID
Caption: are involved in antiviral defence. Some of the ISGs genes such as IFIT5, IFITM5, MX**1**  Supplementary Information

Genes (7): CCL19 CCL20 CCR2 CCR6 CCR7 CX3CR1 CXCR4
Column: 41598_2020_75340_MOESM1_ESM.docx-1-Feature_ID
Caption: are involved in antiviral defence. Some of the ISGs genes such as IFIT5, IFITM5, MX**1**  Supplementary Information

Genes (18): ANXA1 C3AR1 CCL19 CCL20 CCR2 CCR7 CD180 IL17A IL18 IL22 KIT LIPA LY86 P2RX7 SELP TLR3 TLR7 TNFSF4
Column: 41598_2020_75340_MOESM1_ESM.docx-2-Feature_ID
Caption: are involved in antiviral defence. Some of the ISGs genes such as IFIT5, IFITM5, MX**1**  Supplementary Information

Genes (12): BNIP3 BNIP3L GPAM HYAL2 IFIT5 IFITM5 MX1 RSAD2 SAMHD1 STING1 TLR3 TLR7
Column: 41598_2020_75340_MOESM1_ESM.docx-3-Feature_ID
Caption: are involved in antiviral defence. Some of the ISGs genes such as IFIT5, IFITM5, MX**1**  Supplementary Information

Paper: PMC7591896
